Paper: PMC4537030
Gene lists read by software from the paper's tables and supplementary files (Rummagene). Names were converted to human gene symbols, whatever the organism studied; row order is not kept.

Column: oncotarget-06-13506-s002.xls-Suppl_Table_1-Unnamed_4
Caption: 70, including 1, 607 genes overexpressed and 167 genes underexpressed in the “PDL1-high” group (**Supplementary Table 1**)
Genes (1671): ABCA1 ABCC1 ABCC4 ABHD10 ABI1 ABI2 ABI3 ACAP1 ACAP2 ACO2 ACOT7 ACOT9 ACP2 ACP5 ACSL1 ACSL4 ACSL5 ACTB ACTR2 ACVR2B ADA ADA2 ADAM19 ADAM28 ADAM8 ADAMDEC1 ADAMTS15 ADAT2 ADCY1 ADCY7 ADCY9 ADGRA3 ADGRE1 ADGRE2 ADK ADM ADORA2A ADPGK ADPRH ADPRS AGTRAP AIM2 AK2 AKIP1 AKNA AKR1B1 ALAS1 ALOX5 ALOX5AP AMPD3 ANKH ANKRD13C ANKRD22 ANKRD33B ANKRD37 ANKRD44 ANTXR2 ANXA2R ANXA7 AOAH AP1B1 AP1M1 APBA2 APBB1IP APOBEC3A APOBEC3C APOBEC3F APOBEC3G APOC1 APOE APOL1 APOL3 APOL4 APOL6 AQP9 AQR ARAP2 ARCN1 ARFGAP3 ARFRP1 ARHGAP15 ARHGAP22 ARHGAP25 ARHGAP30 ARHGAP4 ARHGAP45 ARHGAP9 ARHGDIB ARHGEF10 ARID3B ARIH2 ARL11 ARL4C ARL5A ARPC1B ARPC2 ARPC3 ARPC4 ARRB2 ASAP2 ASB2 ASH1L ASPHD2 ASXL1 ATF3 ATG3 ATG4A ATG5 ATG7 ATL3 ATM ATP10A ATP2C1 ATP5MC3 ATP6V0A2 ATP6V0C ATP6V0D1 ATP6V1B2 ATP8B4 AXL AZI2 B2M B3GNT2 B4GALT4 BACC1 BACH1 BAG1 BAG2 BAK1 BATF2 BATF3 BCAT1 BCL11B BCL2A1 BCL3 BET1 BHLHE22 BHLHE41 BICDL2 BIN1 BIN2 BIRC3 BLNK BMAL2 BMI1 BMP2K BORCS5 BPIFB1 BRI3 BST2 BTBD6 BTG1 BTG3 BTK BTN2A2 BTN3A1 BTN3A2 BTN3A3 BTRC C11orf21 C16orf54 C19orf12 C1QA C1QB C1QC C1R C1RL C1S C1orf162 C1orf226 C1orf54 C2 C21orf91 C3 C3AR1 C4orf33 C5AR1 CALHM6 CALR CANX CAP1 CAPG CAPZA2 CAPZB CARD11 CARD16 CARD6 CARD9 CARS1 CASP1 CASP10 CASP3 CASP4 CASP8 CBLN3 CC2D1B CCDC149 CCDC28A CCDC77 CCDC82 CCL11 CCL13 CCL18 CCL2 CCL22 CCL3 CCL4 CCL5 CCL8 CCM2 CCN4 CCND1 CCND2 CCNL1 CCNYL1 CCR1 CCR2 CCR5 CCR7 CCR8 CCRL2 CD14 CD163 CD180 CD19 CD2 CD247 CD27 CD274 CD300A CD300LF CD33 CD37 CD38 CD3D CD3E CD4 CD40 CD48 CD5 CD52 CD53 CD58 CD6 CD68 CD69 CD7 CD70 CD72 CD74 CD79A CD80 CD83 CD84 CD86 CD8A CD8B CDC16 CDC42EP1 CDC42SE2 CDC50A CDH3 CDON CEBPB CELF2 CELSR2 CEMIP CEMIP2 CEP126 CEP128 CEP152 CEP68 CEP85L CFB CFH CHAD CHCHD10 CHEK2 CHFR CHIC2 CHN1 CHST11 CHST2 CHTF8 CIAO2A CIITA CISD1 CKLF CLEC2B CLEC2D CLEC4A CLEC4E CLEC5A CLEC7A CLIC1 CLIC2 CLIC4 CLMP CLPB CLSTN3 CMC2 CMKLR1 CMPK2 CMTM3 CMTM7 CMYA5 CNDP2 CNN3 CNOT9 COL4A4 COLGALT1 COMMD8 CORO1A CORO1C COTL1 COX16 COX7B COXFA4L3 CPM CPNE5 CPVL CR2 CREBL2 CRELD2 CRLF3 CRTAM CSAD CSF1 CSF1R CSF2RA CSF2RB CSGALNACT2 CSK CSRNP1 CST7 CSTA CSTF3 CTHRC1 CTLA4 CTSB CTSC CTSD CTSH CTSL CTSS CTSW CXCL10 CXCL11 CXCL13 CXCL16 CXCL9 CXCR3 CXCR4 CXCR6 CXorf38 CYB561A3 CYB5R4 CYBA CYBB CYFIP2 CYLD CYP1B1 CYP27B1 CYP2D6 CYRIA CYSLTR1 CYTH1 CYTH4 CYTIP DAGLB DAPK1 DAPP1 DCAF8 DCBLD1 DCPS DDHD1 DDIT4 DDO DDX18 DDX19A DDX60 DDX60L DEF6 DENND1A DENND1C DENND2D DENND3 DENND4A DENND5A DEPP1 DERA DERL3 DESI1 DGKA DHDDS DHX58 DIS3L2 DISC1 DLAT DMAC1 DMXL2 DNAJB11 DNAJB4 DNAJB9 DNAJC10 DNAJC5B DNASE2 DNM2 DNMT1 DOCK10 DOCK11 DOCK2 DOCK6 DOCK8 DOK1 DOK2 DOK3 DORIP1 DPEP2 DPH3 DPYD DPYSL3 DR1 DRAM1 DRAM2 DSE DTNA DTNBP1 DTX3L DUSP10 DUSP2 DYNLL2 EAF2 EBI3 EDEM2 EFHD2 EFNB3 EGFL6 EGR2 EHBP1L1 EHD1 EIF2S2 EIF4E3 EIF5A ELF4 ELL2 ELMO1 ELP2 EMB EMC3 EMILIN2 EML4 EMP3 ENO1 ENTPD1 ENTREP1 EOMES EPB41L1 EPB41L2 EPB41L3 EPHB2 EPSTI1 EPYC ERBB3 ERLEC1 ERN1 ERO1A ERP44 ESS2 ETS1 ETV6 ETV7 EVI2A EVI2B EWSR1 EXOG F5 FAHD2A FAM107B FAM161B FAM20A FAM78A FANCA FAR2 FAS FAXDC2 FBXO6 FBXO7 FCER1G FCGR1A FCGR2A FCGR2B FCGR3A FCGR3B FCHSD1 FCHSD2 FCN1 FCRL2 FCRL3 FCRL5 FDX1 FERMT3 FERRY3 FGD2 FGFR1OP2 FGFR3 FGL2 FGR FILIP1L FKBP11 FKBP15 FLI1 FLNA FLT1 FLT3LG FLVCR2 FMNL1 FNDC1 FNDC3A FNDC3B FOXN2 FOXO1 FPR1 FPR3 FTL FTSJ1 FUCA1 FUT4 FXYD5 FYB1 FYN FZD3 GAB3 GABARAPL1 GABBR1 GABRA5 GADD45A GAL3ST4 GALM GALNT14 GALNT2 GATAD2B GATD1 GBGT1 GBP1 GBP2 GBP3 GBP4 GBP5 GCA GCH1 GCNT2 GCSAM GFPT2 GFRA1 GGA2 GIMAP1 GIMAP2 GIMAP4 GIMAP5 GIMAP6 GIMAP8 GIT2 GJD3 GK GK3 GLDC GLIPR1 GLIPR2 GLIS2 GLIS3 GLRX GLS GM2A GMFG GMIP GMPR GNAI2 GNB1L GNG2 GNLY GNPTAB GOLGA6L4 GOLT1B GPC1 GPC6 GPN2 GPNMB GPR107 GPR155 GPR171 GPR176 GPR18 GPR183 GPR19 GPR20 GPR65 GPR68 GPR84 GPSM1 GPSM3 GPX1 GPX8 GRAMD1B GREB1 GREM1 GRIK3 GRK6 GRN GRTP1 GSAP GSTO1 GSTO2 GTF2B GTF2I GTPBP1 GTPBP2 GYG1 GZMA GZMB GZMH GZMK HACD4 HAMP HAPLN3 HAVCR2 HBEGF HCCS HCK HCLS1 HCST HDAC10 HEG1 HELZ2 HERC5 HERC6 HERPUD1 HEXB HHAT HIF1A HIKESHI HINFP HIRA HIVEP1 HIVEP2 HK3 HLA-A HLA-B HLA-C HLA-DMA HLA-DMB HLA-DOA HLA-DOB HLA-DPA1 HLA-DPB1 HLA-DQA1 HLA-DQB1 HLA-DQB2 HLA-DRA HLA-DRB1 HLA-E HLA-F HLA-G HMGN3 HMGN4 HMOX1 HNRNPDL HOXA1 HPSE HS3ST1 HS3ST3A1 HS3ST3B1 HSD11B1 HSH2D HSPA13 HSPA6 HTRA4 HVCN1 HYOU1 ICAM1 ICAM2 ICAM3 IDH3A IDO1 IDS IFFO1 IFI16 IFI27 IFI30 IFI35 IFI44 IFI44L IFI6 IFIH1 IFIT1 IFIT2 IFIT3 IFIT5 IFITM1 IFITM2 IFITM3 IFNG IFNGR1 IFNGR2 IFT22 IGF1R IGFBP3 IGFLR1 IGK IGL IGLL5 IGSF6 IKBIP IKZF1 IKZF3 IL10RA IL10RB IL12RB1 IL12RB2 IL15 IL15RA IL16 IL17RA IL18 IL18BP IL18RAP IL1B IL1R1 IL1R2 IL1RN IL21R IL27RA IL2RA IL2RB IL2RG IL32 IL4I1 IL4R IL6 IL6R IL7 IL7R ILRUN INHBA INPP4A INPP5D INVS IPCEF1 IQCB1 IRAG2 IRAK2 IRF1 IRF2 IRF4 IRF7 IRF8 IRF9 IRS1 ISCU ISG15 ISG20 ISY1 ITGA4 ITGAE ITGAL ITGAM ITGAX ITGB2 ITGB7 ITK ITM2C ITPRIP JAK3 JAML JAZF1 JCAD JOSD1 JUNB KAT2B KBTBD11 KBTBD8 KCNAB2 KCNE3 KCNJ10 KCNN4 KCTD12 KDM1B KDM4B KIAA0232 KIAA1143 KIF12 KIF21B KIF2A KLF13 KLHDC7B KLHL6 KLRB1 KLRC1 KLRD1 KLRG1 KLRK1 KMO KPNA4 KTI12 KYNU L3MBTL2 LACC1 LACTB LAG3 LAIR1 LAMP3 LAP3 LAPTM5 LAT LAT2 LAX1 LBH LCK LCP1 LCP2 LDHB LEPROTL1 LFNG LGALS2 LGALS9 LGMN LHFPL2 LILRA6 LILRB1 LILRB2 LILRB4 LIMD2 LIPA LITAF LIX1L LOC728743 LONRF2 LOX LOXL3 LPAR5 LPXN LRCH1 LRIF1 LRP8 LRRC25 LRRC8C LRRK1 LRRK2 LSM10 LSM2 LSM6 LSP1 LST1 LTA4H LTB LXN LY75 LY86 LY9 LY96 LYN LYSMD2 LYZ LZTS2 M6PR MAD2L2 MAFB MAL MALRD1 MALT1 MAN1A1 MAN2B1 MANEA MANF MAP1LC3B MAP2K1 MAP3K14 MAP4K1 MAP7D1 MAPK1 MARCHF1 MARCO MAT2B MBD4 MBTD1 MCF2L MCM5 MCOLN2 MCUB MCUR1 MDFIC ME1 ME2 MED10 MED15 MED8 MEI1 MERTK MFNG MFSD1 MGAT1 MGAT2 MICAL1 MICB MIEF1 MIER1 MIIP MILR1 MIMS1 MITD1 MLKL MMP1 MMP12 MMP16 MMP9 MNDA MOB1A MOSMO MOXD1 MPEG1 MPP1 MR1 MRC1 MRPL39 MRPL4 MRPL40 MRPL42 MRPL44 MRPL50 MRPS22 MS4A1 MS4A4A MS4A6A MSANTD3 MSANTD4 MSC MSL2 MSL3 MSN MSR1 MST1 MT-ATP6 MTA3 MVB12A MVP MX1 MX2 MXD1 MYD88 MYH10 MYH9 MYO1E MYO1F MYO1G MYO5A MYO9B MZT2A MZT2B N4BP1 NAB1 NABP1 NAGA NAGK NAXD NBPF1 NBPF3 NCEH1 NCF1 NCF2 NCF4 NCK1 NCKAP1L NCOR2 NDUFA9 NDUFAF4 NDUFB3 NDUFB5 NECAP2 NEDD9 NEK6 NFAM1 NFATC1 NFATC2 NFE2L3 NFIL3 NFKB2 NFKBIA NFKBIE NINJ2 NKG7 NLN NLRC3 NLRC5 NMI NNMT NOD2 NOVA1 NOX4 NOXA1 NPC1 NPC2 NPL NPY1R NR1H3 NR2C1 NR4A3 NRBF2 NRROS NT5C3A NT5E NUB1 NUDCD2 NUDT3 NUP37 NUP50 NUP62 NUPR1 NUS1 OAS1 OAS2 OAS3 OASL OAZ1 OGT OLR1 OPTN ORAI1 OSBPL3 OSM OSMR OSTC OSTF1 OSTM1 OTUD7B OTULIN OTULINL OXNAD1 OXSR1 P2RX5 P2RY10 P2RY13 P2RY14 P2RY6 P2RY8 PABPN1 PACSIN2 PAG1 PAK2 PANK2 PANX1 PAQR5 PAQR8 PARP11 PARP12 PARP14 PARP3 PARP4 PARP8 PARP9 PARVB PARVG PATL1 PATL2 PAX5 PBX4 PCED1B PCGF5 PDCD10 PDE10A PDE4B PDE4D PDIA4 PDIA6 PDK1 PDPN PDXK PEF1 PELO PFKP PFN1 PGK1 PHEX PHF11 PHTF1 PI4K2B PIAS3 PICALM PIK3AP1 PIK3CD PIK3IP1 PIK3R5 PILRA PIM1 PIM2 PITPNA PITPNB PIWIL4 PKM PLA1A PLA2G12A PLA2G2D PLA2G4A PLA2G7 PLAAT4 PLAC8 PLAU PLAUR PLBD1 PLCG2 PLCL2 PLD3 PLEK PLEKHA3 PLEKHA6 PLEKHF1 PLEKHG4 PLEKHO1 PLEKHO2 PLOD2 PLSCR1 PLXNC1 PNKD PNOC PNPT1 PNRC1 POFUT4 POGZ POLA2 POLR2D POP4 POTEM POU2AF1 POU2F2 PPARGC1B PPM1M PPP1R13B PPP1R16B PPP1R18 PPP1R2 PPP2R3C PPP3CC PPTC7 PRDM1 PREP PRF1 PRKCB PRKCQ PRMT2IP PROSER2 PRPS1 PRR13 PRR5L PRRG1 PRRX1 PRXL2C PSAP PSD3 PSMA2 PSMA3 PSMA5 PSMA6 PSMB10 PSMB2 PSMB8 PSMB9 PSMD14 PSME1 PSME2 PSMF1 PSMG1 PSTPIP1 PTAFR PTGER4 PTGS1 PTK2B PTPN22 PTPN6 PTPN7 PTPRC PTPRCAP PTPRE PTPRJ PTPRT PVRIG PYGL PYHIN1 QKI R3HDM2 RAB13 RAB27A RAB29 RAB32 RAB35 RAB3IP RAB42 RAB5C RAB5IF RAB7A RAB8A RAB8B RAB9A RAC2 RADIL RAI14 RANBP1 RANGAP1 RAP2B RAPGEF1 RARRES1 RARRES2 RASA2 RASAL3 RASD1 RASGRF2 RASGRP1 RASGRP3 RASSF10 RASSF2 RASSF4 RASSF5 RBM15B RBM19 RBM7 RBP5 RCSD1 RECQL RELB RELT RFTN1 RGCC RGL1 RGL2 RGS1 RGS10 RGS16 RGS18 RGS19 RGS2 RGS4 RGS8 RHBDF2 RHOF RHOG RIGI RILPL2 RIPK2 RIPOR2 RNASE1 RNASE2 RNASE6 RNASEK RNASET2 RNF114 RNF121 RNF130 RNF149 RNF166 RNF19B RNF34 RNGTT ROBO1 RPAIN RPL39L RPRD2 RPS19BP1 RPS4X RPS6KA1 RPS6KA3 RPS6KA4 RRAS RRP7A RSAD2 RSU1 RTCA RTN4IP1 RTP4 RUBCNL RUNX3 S100A4 S100A8 SAMD3 SAMD9 SAMD9L SAMHD1 SAMSN1 SAP18 SASH3 SAT1 SBNO2 SCML4 SCN4B SCO2 SCPEP1 SDC3 SDCBP SDF2L1 SDHB SDHD SEC11C SEC24A SECISBP2 SECTM1 SEL1L3 SELE SELENOM SELENOO SELENOT SELL SELPLG SEMA3B SEMA4A SEMA4D SEMA6A SEMA7A SERPINA1 SERPINA5 SERPINB1 SERPINB9 SERPINE1 SERPINF1 SERPING1 SESTD1 SETD6 SETX SGK1 SGPP1 SGTB SH2B3 SH2D1A SH2D2A SH3BGRL3 SH3GLB1 SH3RF1 SH3TC1 SHANK2 SHFL SIGLEC1 SIGLEC10 SIGLEC7 SIK1 SIPA1 SIRAL1 SIRPA SIT1 SKAP2 SLA SLA2 SLAMF1 SLAMF6 SLAMF7 SLAMF8 SLC11A1 SLC12A8 SLC15A3 SLC15A4 SLC16A3 SLC19A2 SLC1A3 SLC20A1 SLC25A29 SLC25A32 SLC2A14 SLC2A3 SLC2A5 SLC2A6 SLC31A2 SLC35C1 SLC35F2 SLC38A5 SLC38A6 SLC38A9 SLC39A14 SLC41A2 SLC43A3 SLC6A6 SLC71A2 SLC7A6 SLC7A7 SLC8A1 SLC8B1 SLC9A9 SLCO2B1 SLFN11 SLFN12 SLFN5 SMAP1 SMAP2 SMARCB1 SMCO4 SMIM12 SMIM20 SMIM3 SNRNP40 SNU13 SNX10 SNX2 SNX20 SOAT1 SOCS1 SOCS3 SOD2 SP110 SP140 SP140L SPAG4 SPCS3 SPHK1 SPI1 SPIB SPIN1 SPOCK2 SPPL2A SPSB1 SQOR SRGN SRM SRPRB SRRD ST3GAL5 ST6GAL1 ST6GALNAC4 ST6GALNAC5 ST8SIA1 ST8SIA4 STAMBPL1 STAP1 STARD7 STAT1 STAT2 STAT3 STAT4 STEAP1 STEAP3 STING1 STK10 STK17A STK17B STK38 STX11 STX7 SUCNR1 SUGP2 SULF1 SULT1A1 SUSD1 SYNE1 SYT11 SYTL3 SZRD1 TAGAP TAOK3 TAP1 TAP2 TAPBP TAPBPL TARP TBC1D1 TBC1D10C TBC1D2 TBC1D22A TBL1XR1 TBXAS1 TCIRG1 TCL1A TCN2 TCP11L1 TDO2 TEAD4 TENT5C TESPA1 TFEB TFEC TFF1 TFF3 TFIP11 TGFB1 TGFBI TGM2 THEMIS2 THSD1 TICAM2 TIFAB TIGAR TIGIT TIMMDC1 TLE3 TLR1 TLR2 TLR3 TLR4 TLR7 TLR8 TM6SF1 TMC8 TMCC3 TMED5 TMEM109 TMEM131L TMEM138 TMEM140 TMEM163 TMEM167A TMEM167B TMEM176A TMEM176B TMEM200A TMEM242 TMEM243 TMEM273 TMEM39B TMEM51 TMEM60 TMSB4X TMX1 TNF TNFAIP2 TNFAIP3 TNFAIP6 TNFAIP8 TNFRSF17 TNFRSF18 TNFRSF1B TNFRSF21 TNFRSF9 TNFSF12-TNFSF13 TNFSF13B TNFSF14 TNFSF4 TNIP1 TNKS TNRC18 TNS3 TOMM22 TOX TOX2 TPBG TPI1 TPK1 TPST2 TRABD TRADD TRAF1 TRAF3IP3 TRAF6 TRAFD1 TRANK1 TRAT1 TRD TREM1 TRIM14 TRIM21 TRIM22 TRIM26 TRIM27 TRIM34 TRIM38 TRIM45 TRIM69 TRIP12 TRMT11 TRMU TRPV2 TSLIG1 TSPAN33 TSPAN4 TSPO TTC33 TTC7A TTYH3 TUBA4A TUBB6 TXK TXNDC11 TXNDC15 TYMP TYROBP UBA6 UBA7 UBASH3A UBASH3B UBE2A UBE2D1 UBE2E1 UBE2E2 UBE2F UBE2I UBE2J1 UBE2L6 UBE2QL1 UBIAD1 UBLCP1 UBN2 UCHL1 UGGT1 UNC13D UNC93B1 UPP1 UQCRFS1 USB1 USP15 USP18 USP28 USP40 USP48 USP6NL VAMP5 VAMP7 VAV1 VCAM1 VDR VEGFC VGLL3 VIM VNN1 VNN2 VOPP1 VPREB3 VPS29 VSIG4 VSIR WARS1 WBP11 WDFY4 WDR35 WIPF1 WNT2 WTAP XAF1 XCL1 XIRP1 XPO6 XRN1 YARS1 YIF1B YKT6 YWHAH ZAP70 ZBED2 ZBP1 ZC3H12C ZC3H12D ZC3H4 ZC3HAV1 ZDHHC16 ZDHHC18 ZDHHC5 ZEB2 ZFAND3 ZFAND5 ZFAT ZFP3 ZFPM2 ZMYM6 ZNF16 ZNF267 ZNF322 ZNF33A ZNF396 ZNF438 ZNF44 ZNF443 ZNF566 ZNF623 ZNF655 ZNF683 ZNF692 ZNF875 ZNFX1 ZPR1 ZXDC ZYX
